Paper: PMC11953978
Source: Rummagene, which extracts columns of genes from supplementary tables. Genes are given as human symbols even where the study used another organism, and not in the table's order.

Column: main.nxml-Table_2-Gene1
Genes (11): BCL2, CLDN1, CLDN2, GPX1, HMOX1, IL10, IL6, OCLN, SOD1, TJP1, TLR4
